Paper: PMC507884
Gene lists read by software from the paper's tables and supplementary files (Rummagene). Names were converted to human gene symbols, whatever the organism studied; row order is not kept.

Column: gb-2004-5-8-r59.nxml--Gene
Caption: Using Model **1**  Standard deviation estimates of log expression using Model 1a for selecting the single best housekeeper gene for breast cancerMRPL19PUM1PSMC4SF3A1ACTBGAPD
Genes (6): ACTB, GAPDH, MRPL19, PSMC4, PUM1, SF3A1
